Paper: PMC4984455
Source: Rummagene, which extracts columns of genes from supplementary tables. Genes are given as human symbols even where the study used another organism, and not in the table's order.

Column: bjc2016123a.nxml--Genes
Caption: of 19 (39.5%) of these 48 genes was significantly positively associated with Δsv-MALAT1 expression (**Table 2**)  Relationship between Δsv-MALAT1-mRNA and target-gene expressionCell cycle control (n=7)MKI67AURKAFOXM1PCNACCNE1E2F1AURKBCell migration (n=5)RHOBPLAUMMP14RHOAMMP13Polycomb repressive complex 1 (n=3)CBX7CBX4BMI1Polycomb repressive complex 2 (n=5)SUZ12JARID2EEDTUG1EZH2EMT (n=7)CDH1VIMZEB2ZEB1SNAI2TWIST1SNAI1Apoptosis (n=6)BIRC6BAXBIRC2BIRC4cBCL2L1BCL2DNA repair (n=6)ATMMSH2BRCA1BRCA2RAD51XRCC1Regulators of MALAT1 (n=6)DGCR8AGO2SFRS1SFRS3SFRS2UHMK1MALAT1-inducible genes (n=3)ROBO1MCAMIFI44
Genes (47): MMP13, VIM, BMI1, SRSF2, XRCC1, BRCA1, DGCR8, RHOB, BCL2, BIRC6, RHOA, MCAM, SRSF1, JARID2, CDH1, AURKA, PLAU, MSH2, CBX7, IFI44, BRCA2, E2F1, BAX, RAD51, EED, BIRC2, TWIST1, ZEB2, UHMK1, MMP14, SNAI1, FOXM1, TUG1, ATM, CBX4, BCL2L1, ZEB1, AURKB, PCNA, CCNE1, SUZ12, AGO2, SRSF3, ROBO1, MKI67, EZH2, SNAI2

Column: bjc2016123x4.xls-Feuil1-Supplemental_Table_2_Primer_sequences_used_for_RT-PCR
Caption: Click here for additional data file
Genes (46): DGCR8, PCNA, RHOB, BIRC2, SRSF1, SRSF3, BMI1, SNAI1, CBX4, XRCC1, MMP13, PLAU, SRSF2, ZEB1, IFI44, VIM, UHMK1, RHOA, ROBO1, MCAM, CDH1, EZH2, AGO2, BIRC6, RAD51, EED, MSH2, AURKA, ATM, E2F1, TWIST1, SNAI2, BCL2L1, BCL2, AURKB, MMP14, JARID2, SUZ12, CCNE1, MKI67, XIAP, ZEB2, CBX7, TUG1, BAX, FOXM1
